Paper: PMC12435581
Gene lists read by software from the paper's tables and supplementary files (Rummagene). Names were converted to human gene symbols, whatever the organism studied; row order is not kept.

Column: ijbsv21p5514.nxml-Table_1-Pathway_Key_Factors
Genes (6): AMFR, CAMK2B, OGT, SLC33A1, USP20, YTHDF2
